Paper: PMC10314437
Gene lists read by software from the paper's tables and supplementary files (Rummagene). Names were converted to human gene symbols, whatever the organism studied; row order is not kept.

Column: 12906_2023_Article_4041.nxml--Extract_code; 12906_2023_4041_MOESM1_ESM.docx-0-Extract
Caption: the concentrations at which the crude plant extracts were tested are as follows: 3.906, **7**  Summary of IC50 values of the cytotoxic effect of cisplatin and H1, H2, D2, EA2, H3, EA3, H4, C4, C5 and D5 crude extracts against MDA-MB 231 triple negative cancer cell lineH1H2D2EA2H3EA3H4C4C5D5-
Genes (6): MAB21L3, CACNA1A, C5, DIO2, RLN2, C4A
